Gene lists read by software from the paper's tables and supplementary files (Rummagene). Names were converted to human gene symbols, whatever the organism studied; row order is not kept.

Genes (21): ACAD8, ACADM, ACADVL, AMT, FAH, FTCD, GCH1, GLDC, HADH, HADHA, HADHB, HAL, HGD, HPD, PCBD1, PTS, QDPR, SPR, TAT, TH, UROC1
Column: fped-10-1010886.pdf-0-PAH

Genes (20): ACADS, ACADSB, BCAT1, BCAT2, CPT1A, CPT2, D2HGDH, ETFA, ETFB, ETFDH, IDH2, MLYCD, MPV17, POLG, RRM2B, SLC22A5, SLC25A20, SLC25A4, SUCLA2, SUCLG1
Column: fped-10-1010886.pdf-0-L2HGDH

Genes (21): ALDH4A1, DGUOK, GALK1, GLYCTK, HSD17B10, INPP5E, IVD, LAMP2, MAOA, MCCC1, PNPLA2, PRODH, SLC2A1, SLC2A2, SLC36A2, SLC3A1, SLC6A19, SLC6A20, SLC7A9, TK2, TYMP
Column: fped-10-1010886.pdf-0-DHTKD1

Genes (21): AHCY, ALDH5A1, AR, BCKDHA, BCKDHB, DBT, DLD, GLUD1, GLUL, GNMT, HSD17B3, MTHFR, MTR, MTRR, NR5A1, SARDH, SLC25A13, SLC25A15, SRD5A2, SRY, WT1
Column: fped-10-1010886.pdf-0-CTH

Genes (21): ABAT, ALDH7A1, ALPL, CDKL5, DDC, DHFR, ERCC6, ERCC8, ETHE1, FOLR1, FOLR2, FOXG1, GAMT, GATM, MECP2, PHGDH, PNPO, PSAT1, SLC19A1, SLC46A1, SLC6A8
Column: fped-10-1010886.pdf-0-ARX

Genes (20): ABCD4, AUH, FBXL4, GCDH, GNS, GPHN, HCFC1, HGSNAT, HMGCL, KDM6A, KMT2D, LMBRD1, MCEE, MMAA, MMAB, MMADHC, NAGLU, OPA3, SERAC1, SGSH
Column: fped-10-1010886.pdf-0-MMACHC

Genes (21): AASS, ABHD5, ACAT1, ACSF3, ADK, ALDH6A1, ASPA, ATP7A, BTD, DBH, FH, G6PD, HLCS, MCCC2, MMUT, MVK, OGDH, PC, PCCA, PCCB, PTPN11
Column: fped-10-1010886.pdf-0-ATP7B

Genes (19): ARG1, ASL, ASS1, CBS, CPS1, CYP11B1, CYP17A1, CYP21A2, HSD3B2, MAT1A, MOCS1, MOCS2, NAGS, NR0B1, OAT, OTC, SLC7A7, SOX9, SUOX
Column: fped-10-1010886.pdf-0-GCSH

Paper: PMC9695404
